Gene lists read by software from the paper's tables and supplementary files (Rummagene). Names were converted to human gene symbols, whatever the organism studied; row order is not kept.

Genes (13): ZCCHC2, HDAC4, BRIX1, CEP78, OASL, FUBP1, ZNF83, TIPARP, ISG15, DTL, IFIT1, CDC27, SNX3
Column: ART-74-1676-s004.docx-1-Gene_Name
Caption: individuals with SLE living in the County of San Francisco from 2007 to 2009 (**1**)  Table S1 Demographics and clinical characteristics of 101 participants of the CLUES cohort with longitudinal DNA methylation analysis. Table S4. Significant associations between DNA methylation and medications in a repeated measures model, adjusted for age, sex, and genetic PCs. Fig S1. PCA plot after quality control, by assay plate. Fig S2. PCA plot after quality control, by timepoint Fig S3. PCA plot after quality control, by race/ethnicity Fig S4. Violin plots of representative CpGs that had a significant change over time (dynamic CpGs) vs CpGs that did not change (stable Cpgs). Figure S5. Enrichment of SLE‐associated CpGs in CpGs with a significant change over two years. Histogram of CpGs with a significant change (paired t‐test FDR <0.05, methylation difference > 3%) generated by randomly selecting 256 CpGs genome‐wide with similar methylation variance as SLE‐associated CpGs in one hundred tests. Fig S6. Heat map of effect size of CpG sites with a significant cell population covariate. The 67 cpg sites in this heat map shows the M‐value of the coefficient for the cell population for the sites that had at least one was statistically significant (at the Bonferroni level) cell population term in the model where methylation level was associated with timepoint. These 67 are a subset of the 309 cpg sites that changed over time  Click here for additional data file

Genes (11): IFITM1, HLA-DRB1, VRK2, RARA, CCDC146, TLR6, HLA-DRB5, SYNDIG1L, IL16, PARP9, TRAF3
Column: ART-74-1676-s004.docx-2-2

Paper: PMC9529797
